Paper: PMC12771834
Gene lists read by software from the paper's tables and supplementary files (Rummagene). Names were converted to human gene symbols, whatever the organism studied; row order is not kept.

Column: 40246_2025_Article_862.nxml-Table_2-Nearest_Gene_s
Genes (10): DPYD, FHIT, HNMT, NKAIN2, NRXN3, PTPRD, SLC25A21, SLC4A4, SLC6A1, TRPC6

Column: 40246_2025_862_MOESM2_ESM.docx-1-Nearest_Gene_s
Genes (8): AGAP1, ARHGAP30, ATG2B, PTPRD, RALYL, SGCD, SYT16, TMCC3

Column: 40246_2025_862_MOESM2_ESM.docx-3-Nearest_Gene_s
Genes (6): GRM7, HSD11B1, KIF16B, PRKCH, UCMA, VWA5B1
